Paper: PMC13752259 (part 5 of 8)
Gene lists read by software from the paper's tables and supplementary files (Rummagene). Names were converted to human gene symbols, whatever the organism studied; row order is not kept.

Column: 41467_2026_75751_MOESM4_ESM.xlsx-ExM-U-2-Gene
Genes (2087): AACS, AADAT, AAK1, AARD, ABAT, ABCA3, ABCB6, ABCD2, ABHD12, ABHD2, ABHD6, ABI2, ABLIM1, ABLIM2, ACAT2, ACLY, ACOT7, ACOT9, ACSL1, ACSL3, ACSL4, ACSS2, ACTB, ACTG1, ACTL6B, ACTN1, ACTN2, ACTR2, ACTR3, ACVR1, ACVR1B, ACVR1C, ACVR2A, ADAM10, ADAM28, ADCY5, ADCY8, ADCYAP1, ADD3, ADGRB1, ADGRB3, ADGRL2, ADGRV1, ADK, ADRA2A, ADRM1, ADSS2, AGAP2, AGRN, AHNAK2, AHR, AHSA1, AIDA, AJAP1, AK4, AK5, AKAP1, AKAP11, AKAP12, AKAP5, AKAP9, AKIRIN1, AKT3, ALCAM, ALDH3A2, ALDOC, ALKAL2, ALKBH5, AMACR, AMFR, ANAPC13, ANAPC7, ANK2, ANKDD1A, ANKHD1, ANKMY2, ANKRD12, ANKRD37, ANKRD6, ANXA7, AP1M1, AP1S3, AP2B1, AP2M1, AP3B2, AP3D1, APAF1, APBA1, APBA2, APBB1, APBB2, APC, APLP1, APLP2, APP, ARB2A, ARF1, ARF3, ARF6, ARFGEF3, ARG2, ARHGAP1, ARHGAP21, ARHGAP23, ARHGAP33, ARHGAP35, ARHGAP44, ARHGAP5, ARHGAP8, ARHGDIA, ARHGEF12, ARID1B, ARID4A, ARID5A, ARL10, ARL15, ARL4A, ARL6IP1, ARL8A, ARL8B, ARLN, ARMC10, ARMCX2, ARMCX3, ARMCX6, ARNT2, ARPC1A, ARPC4, ARPP19, ARRDC3, ARRDC4, ARSB, ASAH1, ASCC3, ASCL1, ASIC2, ASXL3, ATAD1, ATAT1, ATCAY, ATF2, ATG12, ATG16L1, ATMIN, ATOX1, ATP1A3, ATP1B1, ATP1B2, ATP2A2, ATP2B4, ATP2C1, ATP5F1E, ATP5IF1, ATP5MC3, ATP5MK, ATP6AP1, ATP6AP2, ATP6V0A1, ATP6V0B, ATP6V0C, ATP6V0D1, ATP6V1A, ATP6V1C1, ATP6V1D, ATP8A1, ATP8A2, ATP9A, ATRN, ATRNL1, ATXN3, ATXN7L3B, AXIN2, AZIN1, AZIN2, B3GALNT1, B3GALT2, B3GAT2, B4GALNT1, B4GALNT4, B4GALT2, B4GAT1, B9D1, BAALC, BACE1, BAHCC1, BAIAP2L1, BASP1, BBC3, BCAP31, BCKDHB, BCL6, BEND5, BEX4, BEX5, BHLHE40, BICDL1, BIN1, BIRC2, BIRC6, BLACAT1, BLCAP, BLOC1S2, BLTP1, BMAL1, BMAL2, BOK, BPGM, BPNT2, BRD4, BRINP3, BRK1, BRMS1L, BSG, BSN, BTBD10, BTBD2, BTBD3, BTBD8, BTF3L4, BZW1, C11orf24, C12orf75, C14orf132, C1orf216, C2CD2L, C2orf69, C2orf72, C2orf80, C3orf70, C5orf22, C6orf89, CABIN1, CABP1, CABYR, CACHD1, CACNA1B, CACNA1C, CACNA1D, CACNA1E, CACNA2D3, CACNB2, CACNB3, CACNG2, CACNG4, CADM2, CADM3, CADPS2, CALM1, CALM2, CALM3, CALN1, CALR, CALY, CAMK1, CAMK2A, CAMK2B, CAMK2D, CAMK2N1, CAMK2N2, CAMK4, CAMKK2, CAMLG, CAMSAP1, CAMSAP3, CANX, CAPNS1, CARD19, CARMIL3, CARNMT1, CASC3, CASK, CASKIN1, CBLB, CBLN4, CBX5, CBX6, CC2D1A, CCBE1, CCDC112, CCDC181, CCDC184, CCDC186, CCDC85A, CCDC85B, CCDC88A, CCDC90B, CCNA1, CCNB1IP1, CCND3, CCNI, CCNYL1, CCP110, CCPG1, CCSER1, CCSER2, CCT6A, CD200, CD47, CD63, CD99L2, CDC42BPB, CDC42EP3, CDC42SE2, CDH10, CDH12, CDH13, CDH2, CDH22, CDH4, CDHR3, CDK14, CDK20, CDK5R2, CDKL2, CDKN2D, CDR2, CDS1, CELF4, CELF5, CEP120, CEP170B, CEP57, CEP70, CERS6, CETN2, CFAP298, CFAP36, CFDP1, CFL1, CFL2, CFLAR, CGGBP1, CHCHD2, CHD3, CHD5, CHGB, CHN1, CHP1, CHPT1, CHRM1, CHRNA5, CHST1, CHST2, CHSY1, CKAP5, CLASP2, CLCN4, CLCN6, CLDN6, CLDND1, CLIP1, CLIP2, CLIP3, CLMP, CLPB, CLPTM1, CLSTN1, CLSTN3, CLTB, CLU, CLUL1, CMAS, CMBL, CMIP, CMPK1, CMPK2, CMTM4, CNDP2, CNIH2, CNIH3, CNKSR2, CNRIP1, CNTN1, CNTN3, CNTN4, CNTNAP2, COA6, COA7, COL9A2, COMMD6, COMMD9, COPRS, COPS2, CORO1A, CORO7, COX18, COX20, COX6A1, COX6B1, COX6C, COX7A2L, COXFA4, CPD, CPE, CPNE2, CPNE4, CPNE7, CREBL2, CREG2, CRHR2, CRIM1, CRIP2, CRK, CRMP1, CRTAP, CRY1, CRY2, CSDE1, CSGALNACT1, CSGALNACT2, CSMD1, CSMD3, CSNK1G1, CSNK1G3, CSPG5, CSRNP3, CSRP1, CSRP2, CST3, CTDNEP1, CTDP1, CTNNA2, CTNNAL1, CTNNB1, CTNND1, CTNND2, CTSB, CTSL, CTXN1, CUX1, CXADR, CXCR4, CXXC4, CYB5A, CYB5B, CYB5R2, CYCS, CYFIP2, CYP2R1, CYP4X1, CYP51A1, CYSTM1, CYTH3, DAAM1, DACH2, DAPK1, DCAF16, DCBLD1, DCC, DCLK1, DCLK2, DCLK3, DCN, DCTN2, DCTN4, DCX, DDAH1, DDIT4, DDR1, DDX3Y, DEAF1, DEDD2, DENND4B, DENND6B, DEPP1, DEPTOR, DERL1, DGKD, DGKZ, DHCR24, DHCR7, DIPK2A, DIRAS2, DISP2, DKK3, DLG4, DLG5, DLGAP4, DMTN, DMWD, DMXL2, DNAAF4, DNAJA1, DNAJA4, DNAJB1, DNAJB4, DNAJC10, DNAJC12, DNAJC5, DNAJC6, DNAJC7, DNER, DNM1L, DOC2A, DOCK3, DOCK9, DOK4, DPCD, DPF1, DPH3, DPP10, DPP6, DPP7, DPY19L1, DPYD, DPYSL2, DPYSL3, DPYSL5, DRAP1, DSC2, DSEL, DSTN, DTNA, DUSP18, DUSP23, DUSP4, DUSP6, DUSP9, DYM, DYNC1H1, DYNC1LI1, DYNC1LI2, DYNC2H1, DYNC2I1, DYNLL2, DYNLT2B, DYRK2, DYRK3, EBP, ECPAS, EDC4, EDEM3, EDF1, EDIL3, EEA1, EEF1B2, EEF1G, EEF2, EEIG2, EEPD1, EFHC1, EFNA3, EFNB2, EFNB3, EFR3B, EGR1, EGR3, EI24, EIF1, EIF1B, EIF2AK2, EIF2B3, EIF2S3, EIF3H, EIF3L, EIF4A2, EIF4B, ELAPOR1, ELAVL3, ELAVL4, ELOVL4, ELOVL5, ELOVL6, EMC10, EMD, EML1, EML5, ENC1, ENDOD1, ENO1, ENO2, ENOPH1, ENPP2, ENPP4, ENTPD2, ENTPD3, ENTPD6, ENTREP2, ENY2, EPB41L1, EPB41L2, EPB41L3, EPB41L4B, EPCAM, EPDR1, EPHA3, EPHA4, EPHA6, EPHA7, EPHX1, EPN1, EPPK1, EPRS1, EPS15, ERC1, ERC2, ERG28, ERGIC3, ERO1A, ERVMER34-1, ESF1, ESYT1, ETFB, ETNK1, ETV1, EVI5, EVI5L, EXOC5, EXOC6, F11R, FABP3, FADS2, FAF1, FAIM2, FAM107A, FAM110B, FAM135A, FAM13A, FAM162A, FAM169A, FAM171A2, FAM171B, FAM199X, FAM204A, FAM219A, FAM241A, FAM78B, FAM8A1, FANCF, FANCL, FAR2, FARP1, FAT3, FAXC, FBL, FBXL2, FBXL3, FBXO3, FBXO30, FBXO31, FBXO41, FBXO42, FBXO45, FBXW2, FBXW7, FCHO1, FCHO2, FCHSD2, FDFT1, FEM1B, FGF11, FGF12, FGF17, FHIP1B, FKBP1B, FLNB, FLOT1, FLOT2, FLRT2, FLRT3, FMNL1, FMNL2, FNBP1, FNBP1L, FNDC5, FNTA, FOSL2, FOXK1, FRMD3, FRMD4A, FRRS1L, FRY, FRYL, FSIP2, FSTL1, FTL, FUBP1, FUCA1, FUT8, FUT9, FXYD7, FYTTD1, FZD1, FZR1, G2E3, G3BP2, G6PD, GABBR1, GABBR2, GABRA3, GABRA5, GABRB3, GABRG2, GABRG3, GALNT13, GAP43, GAS2L3, GAS6, GAS7, GBA2, GCA, GDAP1, GDE1, GDI1, GDPD5, GEMIN6, GET1, GFOD2, GFPT1, GGH, GID8, GINM1, GIT1, GJC1, GLS2, GMFB, GNA13, GNAI2, GNAI3, GNAL, GNAO1, GNAQ, GNAZ, GNB4, GNB5, GNG10, GNG2, GNL1, GNPTAB, GOLGA2, GOLGA3, GOLGA7B, GOLGA8B, GOT1, GOT2, GPAT4, GPC5, GPD2, GPI, GPR12, GPR173, GPR88, GPRASP1, GPRIN1, GPRIN3, GRAMD1B, GRB14, GRB2, GREM2, GRIA2, GRIA4, GRID2, GRIK1, GRIK2, GRIN1, GRIN2B, GRINA, GRIP2, GRK3, GRM1, GRM3, GRM5, GRM7, GSK3A, GSK3B, GTF2F1, GTF3A, H1-0, H1-2, H2BC21, HABP4, HACD3, HADHA, HAPSTR1, HARS1, HAUS2, HBEGF, HCN1, HCN2, HCN3, HDAC4, HDGFL3, HDLBP, HECA, HECTD2, HECW2, HILPDA, HINT1, HIPK3, HK1, HK2, HMGB3, HMGCR, HMGCS1, HMGN3, HMGN4, HMOX2, HNRNPDL, HNRNPH2, HNRNPUL2, HOMER1, HOOK1, HPCA, HPCAL4, HS6ST3, HSBP1, HSD17B11, HSDL1, HSP90AA1, HSP90AB1, HSPA13, HSPA4, HSPA4L, HSPA8, HSPD1, HSPE1, HSPH1, HTATSF1, HYOU1, ID2, IDH2, IDH3G, IDS, IER2, IFFO2, IFI44, IFNAR1, IFT22, IGBP1, IGFBP5, IGSF3, IL17RD, IMPA1, IMPDH2, INA, ING2, INHBA, INIP, INPP4A, INPP5F, INSIG1, INSYN2A, INTS3, INTU, IPO5, IQCE, IQCJ, IQSEC1, IRGQ, IRS2, ISOC1, ITFG1, ITGB8, ITM2B, ITPR1, JADE1, JAG2, JAK1, JAK2, JAKMIP3, JAZF1, JMJD6, JPT2, JUP, KALRN, KAT8, KATNAL1, KBTBD6, KCMF1, KCNA4, KCNAB1, KCNB2, KCNC2, KCNH5, KCNIP2, KCNJ6, KCNK10, KCNMA1, KCNN1, KCNQ2, KCNQ3, KCNV1, KCTD13, KCTD2, KCTD7, KDM1B, KDM3A, KDM4B, KDM4C, KDSR, KHDC4, KHDRBS2, KHDRBS3, KIAA0319, KIAA0408, KIAA0513, KIAA0930, KIAA1328, KIAA1549, KIDINS220, KIF12, KIF1A, KIF1B, KIF1C, KIF21B, KIF3A, KIF3B, KIF3C, KIF5A, KIF5C, KIFAP3, KIFC2, KIFC3, KIRREL3, KLC1, KLF12, KLF16, KLF6, KLF7, KLHDC10, KLHDC8A, KLHL1, KLHL12, KLHL13, KLHL2, KLHL22, KLHL32, KLHL35, KLHL36, KLHL42, KLHL5, KPNB1, KRAS, KTN1, L1CAM, L3MBTL1, LAMP1, LAMP2, LANCL1, LCORL, LDB2, LDHB, LDLR, LDOC1, LEMD1, LEMD3, LENG8, LGI1, LHFPL6, LIMCH1, LIMK2, LIN7A, LINGO1, LINGO2, LIX1L, LMO1, LMO3, LMTK2, LNX2, LONP1, LONRF1, LPCAT1, LRATD1, LRFN2, LRFN3, LRFN4, LRFN5, LRIF1, LRP1, LRPPRC, LRRC28, LRRC49, LRRC4B, LRRC4C, LRRN3, LRRTM1, LRRTM3, LRTM2, LSAMP, LSM11, LSS, LTAP1, LUC7L2, LUZP2, LXN, LYRM1, LYRM4, MACF1, MACIR, MACROD1, MACROH2A2, MAFG, MAGED1, MAGED2, MAGEE1, MAGI1, MAL2, MAN2B2, MANEAL, MAOA, MAP1A, MAP1B, MAP1LC3B, MAP2, MAP2K1, MAP3K10, MAP3K13, MAP4, MAP6, MAP9, MAPK1, MAPK10, MAPK15, MAPK6, MAPK8IP1, MAPK8IP2, MAPK8IP3, MAPKAPK2, MAPRE1, MAPRE2, MAPRE3, MAPT, MARCHF1, MARCHF11, MARCHF3, MARCHF4, MARCKS, MASP1, MAST1, MAST2, MAST4, MAX, MBNL1, MBOAT2, MBOAT7, MCC, MCF2, MCF2L2, MCTP1, MCU, MDN1, MEA1, MEAF6, MEAK7, MED24, MEF2C, MEGF8, MEIS2, MEST, MET, METTL14, MFAP2, MFAP3L, MFSD6, MGAT4A, MGAT4B, MGAT4C, MICAL2, MICAL3, MID1, MIER1, MIF, MIMS1, MINDY2, MINK1, MKLN1, MLF1, MMD, MMP15, MMP16, MMP17, MOB4, MON1B, MORF4L2, MPDZ, MPZL1, MRAS, MRFAP1L1, MSANTD3, MSL1, MSMO1, MT-ATP6, MT-CO2, MT-CO3, MT-CYB, MT-ND1, MT-ND2, MT-ND3, MT-ND4, MT-ND5, MT-ND6, MT3, MTCL2, MTCL3, MTHFD1, MTMR4, MTPN, MTSS1, MTURN, MTUS2, MYADM, MYCBP2, MYDGF, MYL6, MYO16, MYO5A, MYO5B, MYO9A, MYRIP, N4BP2, NAB1, NAB2, NACAD, NACC1, NADK2, NAGK, NALF1, NAP1L2, NAP1L3, NAP1L5, NAPB, NARF, NBEA, NBEAL2, NCAM1, NCAM2, NCAPH2, NCBP2, NCKAP5, NCOA1, NCOA2, NCOA4, NCS1, NDC1, NDFIP1, NDRG1, NDRG4, NDST1, NDST3, NDUFA1, NDUFA12, NDUFA5, NDUFB2, NDUFB4, NDUFB6, NECAB2, NECTIN1, NEDD8, NEFL, NEFM, NEGR1, NELL1, NELL2, NEUROD6, NFE2L1, NFIA, NFIL3, NFIX, NGEF, NICN1, NIPSNAP3A, NISCH, NKIRAS1, NLGN1, NLGN4X, NMNAT2, NNAT, NOLC1, NOVA2, NPAS3, NPAS4, NPM2, NPR3, NPTN, NPTXR, NPY, NR2F1, NR2F2, NR3C1, NR4A2, NRAS, NRBP1, NRGN, NRIP1, NRN1, NRP1, NRP2, NRSN1, NRSN2, NRXN1, NRXN2, NSD3, NSF, NSG1, NSG2, NT5DC3, NTAN1, NTAQ1, NTNG1, NTNG2, NTRK2, NTRK3, NUCB2, NUDCD3, NUDT16, NUDT21, NUFIP2, NUP93, NYAP1, NYAP2, OAZ1, OBI1, OBSCN, OCA2, OCIAD1, OCRL, OGA, OLFM1, OLFM3, OPCML, OPTN, OS9, OSBP2, OSBPL10, OSBPL8, OSTF1, OSTN, OTUD7A, OXCT1, OXSM, P2RX5, P4HA1, P4HA2, PACS2, PAFAH1B1, PAFAH1B3, PAG1, PAIP2B, PAK1, PAK3, PAK6, PALM2AKAP2, PALM3, PANK3, PANX1, PAPSS1, PAQR3, PARP8, PAWR, PBDC1, PCCB, PCDH1, PCDH10, PCDH19, PCDH7, PCDH8, PCDH9, PCDHA2, PCDHA3, PCDHA4, PCDHB16, PCDHB5, PCDHGB6, PCGF2, PCGF5, PCLO, PCMT1, PCP4, PCSK1N, PCSK2, PCYOX1, PCYT2, PDE1A, PDE2A, PDE4D, PDE5A, PDE6D, PDE8B, PDIK1L, PDK1, PDP1, PDS5B, PDZD4, PDZRN3, PEAK1, PEBP1, PECR, PEG10, PELO, PENK, PER1, PEX5L, PFDN2, PFKFB3, PFKP, PFN2, PGAP4, PGBD5, PGD, PGK1, PGM2L1, PGRMC1, PGRMC2, PHACTR3, PHF13, PHF20L1, PHF3, PHLPP2, PHPT1, PHYHIP, PHYHIPL, PIK3R1, PIK3R2, PIK3R4, PIM1, PINK1, PIP4K2B, PITHD1, PITPNA, PITPNB, PITPNM1, PJA1, PJA2, PKIA, PKM, PLCL2, PLCXD2, PLD3, PLEKHA5, PLEKHB2, PLK2, PLOD2, PLP1, PLPPR1, PLPPR2, PLPPR3, PLXNA2, PLXNC1, PLXND1, PMM1, PNCK, PNMA1, PNMA8B, PNPLA6, PNPO, PNRC1, PODXL, POFUT4, POLE3, POLR1D, POLR2I, POPDC1, POR, POU3F2, PPDPF, PPFIA2, PPFIBP1, PPFIBP2, PPIA, PPIB, PPID, PPIG, PPIL4, PPM1B, PPM1J, PPM1L, PPME1, PPP1CB, PPP1R11, PPP1R13B, PPP1R14B, PPP1R14C, PPP1R15A, PPP1R7, PPP1R9B, PPP2CA, PPP2R2C, PPP2R5A, PPP2R5D, PPP3CB, PPP3R1, PRAG1, PRDM10, PRDX1, PRDX5, PREP, PREPL, PRICKLE2, PRKAA2, PRKACB, PRKAR1A, PRKAR1B, PRKAR2B, PRKCA, PRKCD, PRKCE, PRKCI, PRKRA, PRMT2, PRNP, PRPF3, PRPF4, PRR14L, PRR16, PRRC2C, PRSS12, PRUNE2, PSD, PSD3, PSIP1, PSMD1, PSMD10, PSME3IP1, PSMF1, PSMG1, PTCHD1, PTCHD4, PTDSS1, PTEN, PTGIS, PTMS, PTN, PTPN1, PTPN2, PTPN5, PTPN9, PTPRA, PTPRF, PTPRG, PTPRN, PTPRR, PTPRT, PTPRZ1, PURB, PUS7L, PXMP4, PYGB, PYGO2, QKI, R3HDM1, R3HDM4, RAB10, RAB11A, RAB11FIP4, RAB14, RAB15, RAB18, RAB1A, RAB22A, RAB27B, RAB2A, RAB31, RAB33A, RAB33B, RAB39B, RAB3B, RAB3C, RAB3GAP1, RAB3IP, RAB4A, RAB5A, RAB5B, RAB5C, RAB6A, RAB6B, RABGAP1L, RAC1, RAC3, RACK1, RAD21, RALA, RALGAPB, RALGPS2, RALYL, RANGAP1, RAP1GDS1, RAP2A, RAPGEF4, RAPGEF5, RAPGEF6, RAPH1, RASAL2, RASD2, RASGEF1A, RASGRF1, RASGRF2, RASGRP1, RASGRP2, RASL11B, RASSF2, RASSF7, RAVER2, RBFOX2, RBM11, RBM3, RBMXL1, RCAN1, RCHY1, RCN1, RCN2, RCOR1, RDH11, REC8, REEP1, REEP5, REPS2, REV3L, RFK, RFTN1, RFX7, RGMA, RGMB, RGS17, RHBDD2, RHEB, RHOBTB2, RHOC, RIC3, RIC8B, RIMBP2, RIMOC1, RIMS1, RIMS3, RIMS4, RIOK3, RLF, RLIM, RMC1, RNASEK, RNF103, RNF11, RNF14, RNF152, RNF168, RNF187, RNF208, RNF41, RNF7, RNMT, RNPC3, ROBO1, ROBO2, RORA, RORB, RPH3A, RPN1, RPRM, RRAS2, RRP12, RRP36, RSPH9, RSRP1, RTBDN, RTL10, RTL8C, RTN1, RTN3, RTN4, RTN4R, RUFY2, RUFY3, RUNDC3B, RUNX1T1, RYR3, S100A6, SAMTOR, SAP18, SARAF, SATB1, SAV1, SBK1, SC5D, SCAI, SCAMP1, SCAPER, SCARB2, SCD, SCG2, SCG3, SCG5, SCN1A, SCN2A, SCN3A, SCN3B, SCN9A, SCRN1, SCRT2, SDC3, SEC14L1, SEC61G, SEC62, SELENOI, SELENOK, SELENOW, SEM1, SEMA3F, SEMA4F, SEMA6A, SEMA7A, SEPTIN3, SEPTIN4, SEPTIN5, SEPTIN7, SEPTIN8, SERF2, SERINC1, SERINC3, SERINC5, SESN3, SET, SEZ6L2, SGMS1, SGSM1, SH3BGRL2, SH3BGRL3, SH3BP5, SH3GLB1, SH3GLB2, SH3KBP1, SHANK2, SHISA2, SHISA7, SHISA9, SHISAL1, SHOC2, SIAH2, SIN3B, SIPA1L1, SIPA1L2, SLC16A2, SLC16A7, SLC17A6, SLC1A4, SLC22A15, SLC25A1, SLC25A23, SLC25A24, SLC25A4, SLC25A44, SLC26A4, SLC27A3, SLC2A1, SLC2A3, SLC2A4RG, SLC30A1, SLC30A10, SLC35E1, SLC35E3, SLC35G2, SLC36A1, SLC39A6, SLC3A2, SLC41A3, SLC43A2, SLC4A10, SLC5A3, SLC60A1, SLC6A15, SLC6A17, SLC71A1, SLC7A14, SLC7A8, SLC8A2, SLC9A6, SLC9A7, SLFN5, SLIT1, SLITRK1, SLITRK3, SLITRK4, SLX4IP, SMAD3, SMAP2, SMARCA1, SMARCA2, SMC5, SMC6, SMG1, SMS, SNAI2, SNAP25, SNAP47, SNAP91, SNCA, SNCB, SND1, SNPH, SNRK, SNRNP48, SNRNP70, SNRPD2, SNRPG, SNRPN, SNTG1, SNU13, SNX10, SNX3, SNX4, SNX6, SOCS2, SOD1, SORBS2, SORCS1, SORCS3, SORL1, SORT1, SP3, SPARC, SPATA33, SPECC1, SPECC1L, SPIN1, SPINT1, SPINT2, SPOCK1, SPOCK2, SPPL3, SPRED2, SPRED3, SPRY2, SPRYD3, SPTB, SPTBN1, SPTBN4, SPTLC2, SPTSSB, SQLE, SRD5A1, SREBF2, SRP54, SRPK2, SRSF8, SSTR2, ST13, ST3GAL4, ST3GAL5, ST3GAL6, ST6GAL2, ST6GALNAC3, ST6GALNAC5, STARD4, STAT3, STK25, STK31, STK32A, STK32C, STK4, STMN1, STMN2, STMN3, STOX2, STPG1, STRBP, STRN, STRN4, STT3A, STUM, STX12, STX1A, STX7, STXBP1, STXBP2, STYK1, SUB1, SULF1, SUMO2, SUPT5H, SV2A, SV2B, SWAP70, SYN1, SYN2, SYNDIG1, SYNE1, SYNE2, SYNGR1, SYNGR2, SYNGR3, SYNJ1, SYNPO, SYP, SYT1, SYT11, SYT13, SYT14, SYT16, SYT3, SYT4, SYT5, TACC1, TAF6, TAF9, TAFA2, TAGLN2, TANGO6, TANK, TAOK1, TAOK2, TBC1D12, TBC1D14, TBC1D19, TBC1D22B, TBC1D24, TBC1D30, TBC1D9, TBC1D9B, TBCB, TBCD, TC2N, TCEAL2, TCEAL4, TCEAL5, TCEAL8, TCP1, TCTA, TENM1, TENM3, TESK1, TEX2, TGFB2, TGOLN2, THBS1, THBS2, THOC7, THRA, THRB, THSD7A, TIMM17A, TIMM8B, TIMP2, TIPRL, TJP1, TLCD3B, TLE3, TLE5, TLK1, TLNRD1, TM2D3, TM7SF2, TM7SF3, TMCC1, TMCC3, TMED2, TMED3, TMED9, TMEFF1, TMEFF2, TMEM107, TMEM120A, TMEM127, TMEM132B, TMEM132E, TMEM14A, TMEM158, TMEM178B, TMEM18, TMEM183A, TMEM263, TMEM268, TMEM35A, TMEM50A, TMEM59L, TMEM63B, TMEM81, TMEM87B, TMOD1, TMOD2, TMOD3, TMSB10, TMSB15A, TMTC1, TMX4, TNFAIP2, TNFSF9, TNIP1, TNKS, TNNT1, TNPO1, TNRC6C, TOM1L2, TOMM20, TOMM34, TOP6BL, TP53INP2, TPD52L2, TPGS2, TPM1, TPRG1L, TPST1, TRAF3, TRAK1, TRAM1, TRANK1, TRAPPC1, TRAPPC5, TRIB2, TRIM2, TRIM27, TRIM3, TRIM36, TRIM46, TRIM67, TRIM7, TRIOBP, TRIR, TRMT112, TRO, TRPC4, TRPS1, TRUB1, TSC22D1, TSC22D2, TSC22D3, TSHZ2, TSPAN13, TSPAN14, TSPAN2, TSPAN7, TSPO, TSPYL1, TSPYL4, TSPYL5, TSTD1, TTC13, TTC3, TTC9, TTC9B, TTL, TUB, TUBA1A, TUBB, TUBB2A, TUBB2B, TUBB4B, TULP4, TXNDC15, TXNDC17, TXNL1, TXNL4A, UACA, UAP1, UBA52, UBAP2L, UBASH3B, UBC, UBE2A, UBE2B, UBE2E2, UBE2E3, UBE2N, UBE2O, UBE3A, UBR4, UBXN2B, UCHL1, UFM1, ULK2, ULK4, UNC13A, UNC5A, UNC5D, UNC80, UQCRC1, UQCRH, USP11, USP15, USP22, USP32, USP34, USP49, USP5, USP6NL, USP9X, UST, UTP23, UVSSA, VAMP2, VAPA, VAT1, VAT1L, VDAC1, VDAC2, VDAC3, VEGFA, VGF, VIM, VKORC1, VKORC1L1, VLDLR, VPS13A, VPS39, VPS45, VSTM2L, VTA1, VTI1B, VWA5B2, VXN, WASF1, WASF3, WASL, WDR13, WDR37, WDR41, WDR45B, WDR47, WDR82, WDSUB1, WFDC2, WIF1, WIPF2, WNK2, WNK3, WNT10B, WRNIP1, WSB2, WWP1, XKR4, YIF1B, YIPF5, YKT6, YPEL1, YTHDF1, YTHDF3, YWHAB, YWHAE, YWHAG, YWHAH, YWHAQ, YWHAZ, ZBTB20, ZBTB37, ZBTB38, ZBTB41, ZBTB8B, ZCCHC12, ZDBF2, ZDHHC21, ZDHHC23, ZDHHC4, ZEB2, ZER1, ZFAND1, ZFAND2A, ZFP36L1, ZFPM2, ZFTA, ZMAT3, ZMIZ2, ZMYM3, ZMYND11, ZNF132, ZNF141, ZNF185, ZNF229, ZNF285, ZNF300, ZNF322, ZNF333, ZNF350, ZNF354C, ZNF362, ZNF385B, ZNF398, ZNF407, ZNF428, ZNF436, ZNF483, ZNF518A, ZNF543, ZNF558, ZNF565, ZNF574, ZNF608, ZNF618, ZNF678, ZNF697, ZNF706, ZNF736, ZNF770, ZNF804A, ZNF835, ZPR1, ZSWIM9, ZWILCH, ZXDC, ZYG11B, ZYX

Column: 41467_2026_75751_MOESM4_ESM.xlsx-ExN-1-Gene
Genes (559): ABHD6, ABRACL, ACACA, ADCYAP1R1, ADD2, ADGRB1, ADGRB2, ADGRL3, ADGRV1, ADM, ADRA2A, AFF1, AFF3, AGAP3, AGPS, AKAP7, AKR1B1, AKT1, ALDH2, ANKRD37, ARB2A, ARC, ARHGAP23, ARHGEF2, ARHGEF25, ARID5B, ARPP21, ASPH, ASTN1, ATF5, ATF7IP, ATL1, ATP11A, ATP2B2, ATP5F1E, ATRNL1, ATXN1, B3GAT1, BACH2, BAHCC1, BAIAP2L1, BCAP29, BCAS4, BCHE, BCL11A, BEGAIN, BLCAP, BRINP3, CA9, CACNA1D, CACNA1G, CADPS, CAMKV, CAPN1, CARHSP1, CCDC181, CCDC28B, CCDC88C, CCNB1IP1, CCNYL1, CD151, CD83, CDH10, CDH8, CDON, CELSR1, CENPI, CENPV, CERS4, CFLAR, CHCHD2, CHGA, CHN1, CHRDL1, CHRNA4, CHRNA5, CKB, CKS1B, CLIC4, CNIH2, CNNM2, CNR1, CNTN2, CNTNAP2, COL26A1, COL6A1, COL6A2, COL9A3, COPA, CORO1B, CORO1C, CORO2B, COX20, CPLX1, CPNE1, CRABP1, CREBRF, CRHR2, CRTAP, CSRP2, CTNND2, CUX2, CXCR4, CYB5R3, CYP2R1, CYRIA, DAB1, DACT1, DBN1, DCHS1, DDIT4, DEDD2, DEPP1, DERL1, DHRS3, DIPK2A, DIRAS1, DIRAS2, DISP3, DLL1, DNAJA4, DNAJB4, DOCK9, DOK5, DOK6, DOP1B, DPP6, DPP7, DPYD, DRP2, DTD1, DTNA, DUSP9, ECHS1, ECI2, EEF1A2, EFNA5, EGLN3, EGR1, EGR3, EIF4EBP1, EIF4EBP2, ELMOD1, ELMOD2, EML1, EMX1, EPB41L4A, EPHA5, EPHB2, EPHB6, ETFB, ETNK2, ETV1, EZR, FAABTP, FABP7, FADS1, FADS2, FAM131B, FAM149A, FAM162A, FASN, FAT1, FAT3, FAT4, FILIP1, FLOT1, FLRT1, FLRT2, FLRT3, FOS, FOSB, FOXG1, FOXO6, FOXP4, FRS3, FUT9, FXYD7, FZD7, GABRA2, GABRA3, GADD45B, GALNT17, GAP43, GAREM2, GAS2L3, GJC1, GLCE, GLIS2, GLUL, GNG3, GNG4, GP1BB, GPD1L, GPM6A, GPR12, GPRC5C, GPX4, GRIA2, GRIK2, GRIP2, GRK2, GSE1, GUCY1A2, GYS1, H2BC21, H2BC26, H4C3, HES6, HILPDA, HIP1R, HK2, HS3ST1, HS6ST1, HS6ST3, HSF2BP, HSPA4L, HSPH1, HUS1, HYCC1, IBA57, ID4, IER2, IER3, IER5, IFI44, IGFBP2, IGFBP5, IGFBPL1, IGLON5, IGSF21, ILDR2, INF2, INHBA, INSM1, INSYN1, INTU, IPO5, IQCJ, IQSEC1, IQSEC2, IRF2BPL, ISLR2, ITPRID1, JAK2, JUN, JUNB, KCNH2, KCNK2, KCNMB4, KCTD3, KLC2, KLF12, KLF3, KLF4, KLHL14, KLHL2, KLHL35, KREMEN1, LAMB1, LDLRAD4, LEPROTL1, LIMCH1, LIMK1, LMO2, LMO3, LRAT, LRCH1, LRFN5, LRIF1, LRP3, LRP8, LRRC3B, LRRTM3, LRRTM4, LY6H, LZTS1, MACROH2A2, MAPK10, MAPK12, MAPK8IP1, MARCKSL1, MBNL2, MCUR1, MDM4, MEST, MFAP2, MGLL, MIEN1, MMD, MPPED1, MPPED2, MT-ND1, MT-ND2, MTA2, MTCL1, MTHFD2, MTMR1, MXRA7, MYO5B, NAV1, NAV2, NAV3, NBL1, NCALD, NCAN, NCK2, NDUFC2, NEFL, NEFM, NEGR1, NELL1, NELL2, NEO1, NEUROD1, NEUROD2, NFIA, NFIB, NFIX, NHLH1, NHSL1, NICOL1, NINL, NIPSNAP1, NIPSNAP2, NKAIN1, NKAIN2, NME3, NNAT, NOTCH1, NPAS4, NPTX1, NR2F1, NR2F2, NRCAM, NRP2, NSMF, NT5DC2, NTN4, NTPCR, NTRK2, NXPH4, ODC1, OPCML, OSBPL6, OXSM, P4HA2, PACC1, PAK5, PALMD, PARD3, PARD3B, PAX6, PCBP4, PCDH10, PCDH11X, PCDH7, PCDH8, PCDH9, PCDHA2, PCDHA3, PCP4, PCSK1N, PDK1, PDZRN3, PEG10, PELI2, PFKFB3, PGAP6, PGK1, PHACTR3, PHKG1, PIK3C2B, PIK3R1, PIM2, PKM, PLCH2, PLOD2, PLP1, PLPPR3, PLXNA2, PLXNA4, PNPO, PNRC1, POMGNT1, POU3F2, POU3F3, PPP1R15B, PPP1R1A, PPP1R1B, PPP2R2B, PRELID3A, PRNP, PRRT2, PRXL2A, PSAT1, PSD3, PTPN4, PTPRZ1, PWWP3A, QKI, QSER1, RAB12, RAB33A, RAB3D, RAC3, RAI14, RAPGEF6, RASD1, RASSF2, RCAN1, RCOR2, REC8, REEP1, REM2, RND3, RNF141, RNF182, ROBO2, RSPH9, RSRP1, RUNDC3A, RUNX1T1, S100PBP, S1PR3, SAP30, SAT1, SATB2, SCRT1, SCRT2, SDCBP, SEH1L, SEL1L3, SELENON, SEMA4C, SEMA6B, SEMA7A, SEPTIN9, SESTD1, SEZ6, SFMBT2, SHISAL1, SIPA1L1, SLA, SLC11A2, SLC16A1, SLC16A3, SLC1A4, SLC22A17, SLC30A1, SLC35F1, SLC37A3, SLC38A1, SLC44A1, SLC4A4, SLC6A8, SLC7A5, SLF1, SLIT1, SLITRK4, SLITRK5, SMAP1, SMARCA1, SMARCD3, SMOC1, SNCA, SNRPE, SOBP, SOD2, SORCS3, SOX2, SOX5, SPARC, SPEG, SPIRE1, SPTAN1, SRGAP1, SRI, SSTR2, ST3GAL1, ST8SIA4, STC2, STK40, STON2, STOX2, STX6, SUMO3, SYNE2, SYT13, SYT4, SYT5, SYT7, SYTL2, TAFA2, TAFA5, TCEAL5, TCF4, TENM4, TET1, TGFBR1, THY1, TIAM2, TIMP2, TLE1, TLE2, TLE3, TMEFF1, TMEFF2, TMEM106B, TMEM108, TMEM87B, TMEM9, TMOD1, TNFSF9, TNRC18, TNRC6C, TRAPPC3, TRERF1, TRIM71, TRIQK, TRMT112, TRPS1, TSPYL2, TSPYL5, TTC9B, TUSC3, UBE2E3, UBE2QL1, VASH2, VAT1L, VAV2, VGF, VIM, VXN, WHRN, WNK2, ZBTB18, ZBTB20, ZBTB8B, ZDBF2, ZDHHC13, ZEB2, ZFHX2, ZFPM2, ZHX2, ZNF215, ZNF229, ZNF285, ZNF300, ZNF333, ZNF350, ZNF354C, ZNF423, ZNF462, ZNF483, ZNF558, ZNF621, ZNF736, ZNF835

Column: 41467_2026_75751_MOESM4_ESM.xlsx-ExN-2-Gene
Genes (614): ABHD6, ABRACL, ACACA, ACAT2, ACOT7, ACSL3, ACTG1, ACTR1A, ADAM23, ADCYAP1R1, ADD2, ADGRB2, ADGRG1, ADM, AFDN, AFF3, AGAP3, AGPAT1, AGPAT5, AKIRIN2, AKT1, AKT3, ALDH2, ANKLE2, ANKRD37, ANKRD46, APC, APC2, APLP1, APLP2, APP, ARHGAP23, ARHGAP33, ARHGEF2, ARHGEF9, ARL14EP, ARL2BP, ARL4D, ARL6IP5, ASIC1, ATAT1, ATF5, ATF7IP, ATOX1, ATP1A3, ATP2B2, ATP5F1E, ATP6AP2, ATP6V0A1, ATP6V0C, ATRX, ATXN1, ATXN10, B3GAT1, B4GALT5, BAIAP2, BASP1, BCL11A, BCL11B, BCL2L13, BCL9L, BEGAIN, BMPR2, BPTF, BRD3, BRI3, BSG, C11orf58, C14orf132, CA9, CABP7, CACNA1H, CACNG7, CADM3, CADM4, CADPS, CAMK2N1, CAMKV, CAPN1, CAPZB, CARHSP1, CCDC181, CCDC28B, CCDC8, CCDC92, CCND2, CCSAP, CD200, CD24, CD81, CD99L2, CDC34, CDH2, CDH4, CDIPT, CDKN1A, CDON, CEBPG, CELF3, CELF5, CELSR2, CEP170, CFL1, CHCHD2, CHD9, CHRDL1, CHRNA4, CKB, CLIC4, CLTB, CMIP, CNIH2, CNR1, CNTFR, CNTN2, COL6A1, COL6A2, CORO1C, CORO2B, COX20, COX4I1, CPE, CPLX1, CPNE1, CRABP1, CRIP2, CRKL, CRMP1, CSNK1D, CSNK1E, CTXN1, CXCR4, CYRIA, DACT1, DBN1, DCLK1, DCX, DDAH1, DDAH2, DENND5B, DHCR24, DHRS3, DIPK1B, DIRAS1, DISP3, DKK3, DLGAP4, DNAJB1, DNAJB5, DNAJB9, DNER, DOK6, DOP1B, DPP7, DPYD, DPYSL3, DPYSL5, DRAP1, DRAXIN, DTNA, DTX1, DUSP14, DVL3, DYNLRB1, DZIP1, E2F3, EBP, EDIL3, EEF1A2, EFNA3, EFNB1, EFNB2, EGLN3, EGR1, EHBP1, EIF4EBP1, EIF4EBP2, ELAVL3, ELAVL4, EML1, EMX1, ENAH, ENC1, EPB41, EPHA5, EPHB2, EPN2, ETNK2, EVL, EZR, FADS1, FADS2, FAM107B, FAM149A, FAM162A, FAM171A2, FAM20C, FASN, FAT3, FDFT1, FKBP10, FKBP1B, FLRT1, FMNL2, FNBP1, FNBP1L, FOXG1, FOXO6, FOXP4, FRMD5, FTH1, FUT3, FUT8, FXYD6, FYN, GABRB3, GAD1, GAREM2, GATAD2B, GLCE, GLIS2, GLUL, GNAZ, GNB1, GNG4, GOLM2, GP1BB, GPC1, GPC2, GPM6A, GPR161, GPX4, GRINA, GRK2, GSE1, H1-10, H3-3A, HECTD4, HES6, HILPDA, HK2, HMGCR, HS3ST1, HS6ST1, HSP90B1, HSPA1A, HYCC1, IDH1, IDI1, IGF2BP2, IGFBP5, IGFBPL1, IGSF21, INA, INF2, INPP4A, INSM1, INSYN1, IQSEC1, IRF2BPL, ISLR2, JAKMIP2, JPT1, JUND, KALRN, KCNB1, KCNJ4, KCNMB4, KCNN1, KCNQ3, KIAA0232, KIAA0408, KIAA1549, KIF21B, KIF3C, KLF10, KLF3, KREMEN1, L1CAM, LDB1, LDLR, LHX2, LINGO1, LMBR1, LMO2, LMO3, LPCAT4, LRCH1, LRP1, LRP11, LRP8, LRRC7, LRRC8D, LY6E, LY6H, LZTS1, MAP1B, MAP2, MAPK8IP1, MAPT, MARCKS, MARCKSL1, MCUR1, MDM4, MED12L, MEST, METTL9, MEX3A, MEX3B, MIDN, MLLT11, MMD, MMP15, MN1, MPPED1, MPPED2, MRFAP1L1, MT-ATP6, MT-CO2, MT-CO3, MT-ND4, MT-ND4L, MT-ND5, MTA2, MTHFD2, MXRA7, MYCN, NAV1, NAV2, NBL1, NCAM1, NCAN, NCK2, NCOA6, NEDD4L, NEUROD2, NEUROD6, NFASC, NFIA, NFIB, NFIX, NFYA, NGFR, NHLH1, NICOL1, NIPSNAP1, NKAIN1, NOL4L, NOTCH1, NPAS4, NPDC1, NPTX1, NR2F1, NR2F2, NRCAM, NRP1, NSG1, NSG2, NSMF, NTPCR, NUDT3, NXPH4, ODC1, OLFM2, OSBPL6, P4HA1, PAFAH1B3, PAK5, PALM, PCBP4, PCDH1, PCDH10, PCDH9, PCDHA2, PCDHB14, PCDHB3, PCF11, PCGF3, PCMTD2, PCSK1N, PDK1, PDZRN3, PHACTR3, PHC2, PHF14, PHKG1, PHYHIP, PIK3C2B, PIP4K2B, PITPNC1, PLOD2, PLPPR1, PLPPR3, PLXNA2, PLXNA4, PNRC1, POGK, POLR2G, POU3F2, POU3F3, PPP1R15B, PPP2R2B, PPP3CA, PRKACA, PRKAR2B, PRNP, PRR36, PRRT2, PRXL2A, PSAT1, PTMS, PTPN4, PTPRS, QSER1, RAB10, RAB12, RAB6B, RAC3, RASSF2, RCAN1, RCOR2, REEP1, RGS12, RIPOR1, RMND5A, RNF112, RNF130, RNF144A, RNF182, RNF41, RNF44, RO60, ROBO1, ROBO2, RSF1, RTN1, RTN4RL2, RUNDC3A, SAP30, SAT1, SATB2, SC5D, SCD, SCD5, SCG3, SCG5, SCN3B, SCRT2, SCUBE1, SDCBP, SEC14L1, SEMA3F, SEMA6B, SEMA7A, SEPTIN11, SEPTIN3, SEPTIN5, SEPTIN9, SERPINH1, SESTD1, SEZ6, SEZ6L, SEZ6L2, SFRP1, SH3BGRL3, SHF, SIK2, SKIL, SLA, SLAIN1, SLC16A1, SLC1A2, SLC1A4, SLC20A1, SLC22A17, SLC22A23, SLC35F1, SLC38A1, SLC38A2, SLC3A2, SLC4A4, SLC6A15, SLC7A1, SLC7A5, SMAP1, SMARCD3, SNAP91, SNN, SNRPE, SOCS2, SORT1, SOX2, SOX4, SOX5, SOX8, SPAST, SPECC1L, SPIRE1, SPPL3, SPTAN1, SPTBN2, SQLE, SREBF1, SREBF2, SRGAP1, SRGAP3, SSTR2, ST8SIA2, STAU2, STC1, STMN2, STMN3, STRBP, STX6, STXBP1, SUGP2, SUMO3, SUN2, SV2A, SYNE2, SYP, SYT1, SYT4, SYT7, TAGLN3, TCAF1, TCEAL5, TCF4, TENM4, TERF2IP, TFDP1, TGFBR1, THRA, THY1, TIGAR, TLCD3B, TLE2, TMEFF1, TMEM106B, TMEM108, TMEM14A, TMEM170B, TMEM185A, TMEM35A, TMEM50A, TMEM59, TMEM59L, TMEM68, TMEM8B, TMEM9, TMOD2, TMSB15A, TMSB4X, TNFSF9, TNNI3, TNPO2, TP53INP1, TRAPPC3, TRIM2, TRIM24, TSC22D1, TSPAN5, TSPAN7, TSPYL5, TTC9B, TTL, TTYH3, TUBA1A, TUBB2B, UBE2G2, UBE2R2, UBQLN2, UQCR10, UXS1, VANGL2, VAT1, VAV2, VPS26B, WASF1, WDFY3, WDR47, WDR82, WNK2, WNT7A, WSB2, XPR1, YBX1, ZBTB18, ZCCHC14, ZDHHC13, ZFHX2, ZMIZ1, ZNF121, ZNF195, ZNF229, ZNF253, ZNF264, ZNF285, ZNF300, ZNF333, ZNF354C, ZNF423, ZNF428, ZNF462, ZNF483, ZNF558, ZNF610, ZNF664, ZNF71, ZNF736, ZNF92, ZNRF1, ZSCAN2, ZSWIM6
